Source: Rummagene, which extracts columns of genes from supplementary tables. Genes are given as human symbols even where the study used another organism, and not in the table's order.

Genes (11): PLAC8, C3, C5, SUPT20H, C2, BBS9, C4A, C7, C6, C9, C12orf57
Column: main.nxml-Table_1-Unnamed_0

Paper: PMC11617955
